Paper: PMC6697599
Source: Rummagene, which extracts columns of genes from supplementary tables. Genes are given as human symbols even where the study used another organism, and not in the table's order.

Column: v1.xml-Table_1-Symbol
Genes (20): ADAMDEC1, ATP8B4, C1QTNF3, CCL28, CIDEC, DRAM1, ERP27, HSPB3, LY6G6F, MEST, MYOC, PHACTR3, PTHLH, SELE, SERPINB7, SIX4, SULT1E1, TNMD, TOX, TYRP1
